Paper: PMC11199790
Source: Rummagene, which extracts columns of genes from supplementary tables. Genes are given as human symbols even where the study used another organism, and not in the table's order.

Column: Presentation1.pdf-1-Gene_name
Genes (16): ABCC8, ARX, GCG, INS, ISL1, LDHA, MAFA, MAFB, NEUROD1, NKX2-2, NKX6-1, PDX1, SLC2A1, SST, TBP, UCN3
